Paper: PMC11779628
Gene lists read by software from the paper's tables and supplementary files (Rummagene). Names were converted to human gene symbols, whatever the organism studied; row order is not kept.

Column: 44294_2025_54_MOESM1_ESM.xlsx-Sheet_1_-_StatsTable-StatsTable
Genes (1687): DYNC1LI1, SUMO2, ANXA8, GSTP1, F5, CTSH, MAPRE1, VPS26B, RPS27, RPS19, PLBD2, PLS3, ATP6AP1, CAVIN2, SCAMP3, LAMA3, GALNT2, LRRC47, SGTA, H1-3, JUP, EIF2B2, DYNC1H1, AKR1C1, DDX5, NAXE, TAGLN, GLOD4, SACS, KLKB1, PGM1, RPL27, RNASE7, YBX1, CRYBG1, CSK, ELAVL1, PSMD4, LAMC2, CD44, PGLS, FMOD, SNX6, IDI1, CLTC, HNRNPK, RPL6, COL14A1, RPL3, RPS5, ARL8B, SH3GL1, CTSD, ST13, KLK10, CTPS1, C3, YWHAH, AP1S1, CANT1, TSLIG3B, MAPT, KPNA3, SFPQ, EIF4A1, HSP90B1, TNXB, ESYT1, SH3BGRL2, UCHL5, ARHGAP1, KLK7, UBE2NL, HSPA2, OLA1, FDPS, PYCARD, REEP5, EIF5, UBFD1, NAT10, VARS1, ALYREF, MYLK, THBS1, CERT1, FAM120A, PPP1R2, SNRNP70, FBP1, TUBB4B, GAA, KPNA6, CSRP1, TUBB6, NAP1L4, RPL30, DCBLD2, ZMPSTE24, CCDC47, MAVS, PSMD6, EZR, DNM2, PRKAR1A, GDI1, ALDH6A1, TMEM40, C4orf50, RPS11, RPL7A, HDGFL2, CLTB, CCL2, KRT80, PDCD6IP, ACOT7, TARS1, PTMS, PAFAH1B3, HMGA2, RBP4, RAB10, VAMP3, GSTK1, TCOF1, VPS29, NID2, CAPZA2, HNRNPD, C1S, TAGAP, MTPN, RUVBL1, RPL13A, APP, RPL26L1, KRT8, CRKL, PABPN1, PLG, PDLIM4, CYB5R1, EIF4E, DAG1, LMAN1, RPL27A, UBE2V2, CAPZA1, PTBP1, ERMP1, ITIH4, FBLN2, COPS7A, HBE1, SRSF2, RASGRF1, GORASP2, PPP1R7, P4HA1, RCN2, JPT1, PAFAH1B2, CNN2, RPRD1B, AP1B1, ACLY, APOC2, NKTR, PSMC4, GAP43, TRIM28, PNN, PRSS3, ATP6V0D1, PLP2, SPON1, CMBL, NUDT5, PDS5A, BEND4, SEC61B, S100A16, COPA, PRDX2, DNAJC7, RTN4, LAMB3, CDH2, CSF1, GIPC1, PRKDC, DDI2, ITGB1, GLRX, COPS2, RPS15A, KRT75, EXOC8, FSCN1, DEK, RDX, HK1, SUB1, DDX6, BAG6, TSG101, AARS1, HDHD2, TPD52, GMFB, ACTB, PEBP1, CANX, SRPK1, UBE2L3, OXCT1, NSUN2, LAS1L, P4HB, ITGB4, CTNND1, CIT, PAFAH1B1, SRGN, PSMB4, PGD, TPM1, ITIH2, XRCC5, PRDX6, PGRMC1, HAAO, EIF3I, RBMX, ATAD3A, CTSV, CCT6A, BASP1, RPS18, ALDH3A1, EIF3G, DSC1, VCL, ITPRID2, NEB, RBM8A, SLC30A1, TTR, CCDC124, HPRT1, SCG2, CTSC, SERPINB5, CYGB, RPS27A, HDLBP, KRT9, DHX15, GM2A, RPS15, MAP7D1, PDIA3, TMA7, IMPA1, ENPP2, S100A13, AVP, SPATS2L, STMN1, STK24, LGALS3BP, FBXO2, HNRNPA1, DPYSL2, SF3B4, CDH11, PPIF, UBA2, TLN1, BLVRB, ACTN4, C19orf33, HAGH, ITIH1, COL4A1, MSRA, NOP58, HLA-B, WASF2, DNM1L, ETHE1, AGTRAP, ADH5, RIC8A, CFAP210, RPL12, DNAJB1, COL3A1, ATP5ME, HNRNPM, CKMT1A, BCAP29, FEN1, ATP6V1G1, IGFBP2, THBS4, MESD, S100A10, KARS1, RPL36, CD248, TOM1, EIF6, CTBS, LARP1, APOA2, MAP1LC3B2, GNS, SERPINC1, PKM, PALLD, SERPINA1, TGFBI, OGN, UFM1, AP2B1, LGALS1, HMGN4, IARS1, VAPB, BLVRA, RPS4X, TIPRL, TBC1D10A, SARNP, SORT1, WARS1, SRI, PPL, LMNA, ALDH3A2, ATP5PO, ASPRV1, LTA4H, MDH1, TPM4, CIRBP, LOX, DHRS7, TMPO, DNAJC8, ALDH1A1, EFNA1, ACTR1B, SNRPA1, RAP2B, A2M, ISLR, PCNP, EIF3A, LTV1, FKBP4, DENR, ATP5F1E, FARSA, MARS1, ADI1, TRIM25, TEX264, B4GALT1, MAP7, PCBD1, NUCB2, CNP, VASP, SERPINB13, NID1, GFPT1, MYO6, IKBIP, CCT5, SH3BGRL, CRABP2, NT5C2, ANP32A, DHRS1, DNAJB6, RRAGD, RPS27L, DDB1, TF, TRIM29, ACTN1, CPPED1, RPL13, DNASE2, ULBP2, RANBP1, PML, RAB3GAP1, LMO7, HADHB, ADPRS, RAB2A, PCBP2, SEC14L2, CLPTM1, ATP6AP2, SPTAN1, CNPY2, TAGLN2, LDHB, VCP, LGALS7, COPG1, HBA1, NECTIN4, SEMA7A, CPB2, YIPF3, LDLR, CBX3, TSPO, HNRNPH3, MFGE8, HSPD1, APEX1, RPSA, CS, AK2, GPX1, MPRIP, EPB41L1, IQCC, GSDMA, UBE2K, HSP90AA1, COL18A1, EWSR1, ATP1A1, SLC3A2, CTNNBIP1, SQOR, CYB5R2, NAGA, AKR7A2, HMGB2, PGLYRP2, RAB1B, SUMO1, TWF1, ACYP1, GSTA4, CYB5R3, SVIL, TMX2, STX7, ANTXR1, SERBP1, SUPT16H, PLIN3, TINAGL1, PA2G4, CTNNA1, ACY1, ACTR3, DCD, TSTD1, SULT2B1, DTD1, SEC23IP, ARF4, SPARC, ATP5F1A, RPS6, NCCRP1, C1orf116, LOC102724023, TGM1, PIK3IP1, CHGB, ARCN1, TAGLN3, CARD18, SND1, PMP2, CDS2, RAB5C, FLNA, PXDN, CHMP2A, PICALM, FKBP1A, SRSF6, RPS16, TUFM, TBCA, S100A4, RGN, VASN, CYRIB, MIEN1, GMPPB, TWSG1, SEPTIN7, TUBA4A, LAMA5, PNP, DBNL, MMP2, DARS1, TXNDC5, MTDH, RPL8, SRP19, HSD17B12, IGFBP4, GRN, ATP6V1A, BAIAP2, PYGB, ACAT1, TRA2B, THBS2, SMARCC2, POSTN, EHD2, EPRS1, NONO, CPSF7, ALDH2, PTGR1, ITIH3, CST3, RPS12, UFD1, AHSA1, COPB1, H1-4, LCN2, BCL2L13, GLYR1, MAOA, NPNT, S100A9, HEBP2, ERO1A, OSBPL8, RPN1, RPL10A, PMM2, NANS, ITPKC, COL11A2, IL6, MACF1, CLEC11A, USP5, TACSTD2, LTBP2, OSBP, FKBP5, VAMP2, SHISA5, VGF, COL7A1, RPS13, TSC22D2, PPP3CA, H1-0, MXRA7, GOLM1, CSTF2T, CSRP2, ARPC4, MYO1B, SKP1, ARF3, JPT2, C1RL, MMP7, EIF3K, CASP8, TXNDC17, COL16A1, CAPN2, XRCC6, ACAT2, REXO2, EIF1AY, CP, KRT5, FABP1, GABARAPL2, TP53I3, GUK1, ADAM9, PRDX4, EHD1, CTSL, HBB, DPP9, RSU1, HADHA, SEC22B, USO1, SLC25A5, PDLIM5, CALM3, CCDC80, ARPC3, NUDC, YARS1, AFDN, COL17A1, APOM, G3BP1, ANP32B, SLK, DHCR7, CXCL8, OSBPL3, MYO5A, SUMO3, IGF2BP2, SRP68, KRT72, GPC1, LMCD1, UBXN1, CCDC178, SEPTIN6, RPEL1, PTPN1, FN1, LNPK, LAMA2, TGM2, GSTM2, CCT2, AK3, GBE1, VSIG10L, CA2, LY6D, RELA, LOXL2, PPP1CB, CAP1, RPL10, H1-2, MMP1, BOLA2, SERPINB3, COL12A1, ATP5F1B, LAMP2, CYP2U1, UBE2D3, CCT4, CIAPIN1, UBA6, ACTR2, PHGDH, GALE, QDPR, VPS35, RRBP1, NHERF1, CDSN, CDH5, ARHGDIB, MYL12B, MAP2K2, FHL2, SIAE, RPL19, FANCD2, PLD3, FXR1, LCP1, RANBP2, ATP2A2, PPP2CB, RPS9, ANP32E, CCT3, BGN, KRAS, ORM1, SRRT, CUL4B, CFL2, CLPP, SEPHS1, RPL32, GSTO1, SELENBP1, PRSS1, DDAH1, HSPA8, MLEC, SDC1, TALDO1, NUP107, CRYAB, FAM3C, CALD1, PPP2R1A, OGDH, PSMC3, MECP2, EFHD2, IVL, ADK, SRPRB, USP14, VCAN, PSMD9, GDF15, CD109, ANXA3, KRT23, UBR4, PCDH1, RPL38, UGDH, COL9A1, ABCF1, H1-10, PSMA7, HNRNPH1, RHOT2, TMCO1, KLK13, KTN1, NFKBIB, TAX1BP3, PPM1G, ZNF185, GANAB, HDGF, PTHLH, FBN1, ATP6V1C1, PDAP1, SDF4, SCEL, BCL2L1, PSAP, GSPT1, KHSRP, UBTF, DCN, PLEC, TPI1, RCC1, DBI, EIF3J, DSP, SOD1, SPTBN1, STIM1, EEF2, COL1A2, CFB, AEBP1, SF3B1, LYPD3, CTSB, SACK1B, FKBP2, KLK6, RPS3A, CA3, BPNT1, EPS8L1, ATP5PD, AKAP8, PRPS2, GYS1, MFAP4, CLSTN1, STC1, KRT14, CAV1, SEPTIN9, CHCHD3, BAG3, CST4, LMNB2, CDH24, RBBP4, GGH, MYH10, CKAP5, RAB7A, VAT1L, CORO1B, NAA10, DDAH2, SNAP25, PCSK2, CMAS, APOL2, ACTC1, CARHSP1, LGALS3, ALB, PIR, APOC3, ATP5F1D, CHMP2B, KRT7, LDHA, ARF5, DBN1, RPL21, RHOA, NPC2, EIF3H, CYCS, RPS10, PACSIN2, PDHA1, AGRN, SRRM1, STRN, EIF2S3, RPL17, PSMA6, TNFSF9, PSMB1, MIF, PPP2R2A, TPD52L2, HMGCS1, CRABP1, RPL4, HACD2, SRSF4, GNAI2, SPINT1, ECM1, SPP2, SLC2A1, RPL5, RIDA, HNRNPAB, MYDGF, SERPINE1, FUCA1, KLC3, RAD23B, PAPSS1, PAICS, CALU, PRDX3, LRRFIP1, PSMC1, NIBAN1, CLIC1, CAPS, EIF3E, TIMP1, EIF3D, MANF, CAPN1, LAMTOR1, NDUFAB1, PTPA, CDH3, MARCKSL1, DDX17, CTTN, NIBAN2, ANXA5, ABCD3, SEPTIN2, F11R, TCP1, EIF2S1, PPIL1, PRXL2A, MVP, RPL36A, ATP6V1H, OSTF1, KLK11, RAB6D, SEPTIN8, STARD10, PABPC4, ADIRF, INS-IGF2, RRP9, CAD, NENF, LUC7L2, COX4I1, KNG1, CLN5, YWHAG, PGRMC2, GNAS, ABI1, FABP5, SBDS, DNAJC10, GLS, KYNU, CD2AP, ACP1, CDV3, APOA4, RPLP0, WDR1, CNN3, PSMD14, DDX3X, PSPH, FHIT, TMSB10, KLK5, YWHAZ, ELOB, EEF1D, HSP90AB1, UBE2I, SACK1H, SQSTM1, RPS25, SELENOM, LZIC, TPT1, CDH6, HNRNPUL2, DTYMK, SLC25A3, EML2, NFASC, DAZAP1, RNASET2, TOR1AIP1, RPS20, TOLLIP, SPRR3, VPS4B, SERPIND1, ARPC1B, HMGN1, IDH1, MDH2, CKAP4, NQO1, LRRC59, SHMT2, GSS, COPB2, STXBP1, CALR, KRT76, CAST, CLTA, SCRN1, USP9X, SEPTIN11, TXN2, HDGFL3, SAR1A, ACSL3, SECTM1, WDR77, IGFBP5, MYBBP1A, LRG1, DNAJB11, OAT, NUCKS1, UCHL3, RPL35A, APOD, EIF2AK2, AKAP12, EIF4G1, HMOX2, OSBPL2, SDCBP2, RACK1, FKBP3, APOOL, AHNAK2, LYZ, DPP3, GDI2, RPL36AL, HP, VAT1, CLIC4, SPINK5, RPS3, SRP72, HSPE1, DSG3, SULF2, UFL1, COL15A1, EVPL, PRDX5, SPON2, SLC7A5, HIBADH, MARCKS, H2BC12L, AFM, OCIAD1, ARFIP1, LAD1, H1-5, MAPRE3, AHNAK, NUP50, CDC42, ASAH1, SNRPB2, PLAU, SMARCA5, DKC1, ATP5PF, SEC31A, PPA1, BMP1, LETM1, NNT, A1BG, CSDE1, APOE, SKI, ANXA9, PSMD1, SRC, NLRP10, SAE1, AIFM1, SNRNP200, KHDRBS1, ADM, GNB2, RAB5B, FBLN1, ARHGEF1, DRG1, CLEC3B, EIF2B4, PRKCSH, PCOLCE, VTI1A, OTUB1, MISP, EDF1, CAND1, IQGAP2, AMBP, BCAP31, COL4A2, SYN1, TMOD3, HNRNPA2B1, ASPH, C4A, PFKP, NACA, EPPK1, TKT, NXNL1, DSG1, UPP1, SNX12, AHSG, CCT8, CLU, EEF1A2, RABGGTB, DIAPH1, HSPH1, MYL6, CRYBG2, TUBA1C, CBR1, RPN2, TNC, CALR3, FUS, PGAM4, HOOK1, NARS1, MAPK3, ATP5IF1, PRNP, SERPINB2, UFC1, PFKL, HINT1, PDLIM2, S100P, INAFM1, PSMB7, SDC4, RAB14, MACROH2A1, RPS7, FLNB, ANGPTL2, BZW1, EIF2S2, YTHDF3, LEMD2, GSN, TES, DYNC1I2, TMED5, PBDC1, EEA1, ANGPTL4, IFI16, RHOG, SRSF5, ATP6V1F, POR, TIMP2, LAMB1, CTHRC1, COL2A1, TMX1, PSMD2, NBL1, DPYSL3, PPID, IL1RN, ARPC5, IGFBP6, EIF2A, HP1BP3, RECQL, PARK7, PSMD11, GPD2, B2M, ENSA, PSMA4, CASP14, GRB2, TMED10, SERPINI1, SRY, HMOX1, PI3, NEDD8, CCT7, PFDN1, IMMT, RAC1, ORM2, HMGB1, COMP, PSME1, RB1CC1, TOM1L2, PSMC2, IQGAP1, INHBA, PSMD3, RAP1GDS1, SERPING1, PGAM5, HYOU1, TXNDC12, PPP1R12A, ALDOA, PCMT1, KLC1, PSMA3, LARS1, VIM, TWF2, SUMF2, SRP54, TNFRSF11B, GARS1, OXSR1, BSG, CNOT12, ATL3, PPIA, CORO1C, FABP3, APLP2, TMSB4X, SRSF9, MYH9, RAB11B, SERPINF1, KIF5B, VPS26A, NRCAM, WNK1, XPO1, NPM1, PIN4, CMPK1, CAPNS1, SBSN, ATIC, FKBP10, PYM1, MOGS, INF2, ALCAM, EIF4B, ENOPH1, DSG2, TJP1, MAP2K1, AHCY, DSTN, TUBB, CSE1L, NUP93, NUCLEOLIN, DLST, FBL, CSTB, RPS23, COL6A1, CUTA, RAB1A, EIF3B, EIF4G2, MMP3, SNRPD2, SYNCRIP, ETF1, TPM3, C1QBP, POMC, SCP2, EPB41L3, NSA2, PPP1R13L, RPS6KA3, PITHD1, FLNC, PAM, C6orf132, HMGN2, COL6A3, RAP1B, PIP, CLINT1, RBM39, ENO1, ALDH1A3, HNRNPC, ITPR3, RPL22, NOP56, RAD23A, ANXA1, ARHGDIA, PABPC1, RPL23A, HACD3, IGFBP7, SERF2, IMPDH2, RAP1A, LYPLA1, RPL15, RPL34, PDLIM1, TOMM22, HNRNPA0, HMGA1, EEF1G, XYLT1, SAFB, ALDOC, UBQLN2, PRPF38B, DDX39B, ABCF2, RPS2, CALML3, S100A6, NAA50, RBBP7, PRKAR2A, MAP1A, MYO18A, RPS8, LSR, C1R, MTHFD1, DYNLRB1, LANCL1, RTCB, HIBCH, PTPN12, C10orf67, CAMK2B, RPTN, CTSZ, SORBS2, FXN, CZIB, RPLP2, CFH, CNDP2, CPA4, GOLGA2, RTN1, GPI, PSMB5, ACYP2, HNRNPF, PGAM1, LUM, TIGAR, ZRANB2, ACO2, TPM2, SPTBN2, MAP2, TSLIG1, MYOF, PPIC, C9, RPS28, STAT6, EPS15L1, PDLIM7, HNRNPA3, QSOX1, GCN1, WFS1, GLUD1, FABP9, HSPG2, YWHAE, CSTA, SNCG, SF3A3, BCLAF1, RNPEP, ENO3, CXCL14, NSFL1C, PRPF8, RUVBL2, DES, TGOLN2, ADAM10, HTRA1, PCNA, NIT2, CNN1, TATDN1, CST6, ATOX1, GAPDH, RBM25, APOH, PTRH2, EPS8L2, PHPT1, MSLN, COL1A1, MUCL1, HSD17B10, EPB41L2, PFN2, UBE2M, ALDH9A1, QPCT, NCAM1, CAPZB, KPNA1, MARK2, AKR1B10, NUCB1, S100A8, RPL26, EIF3C, NDRG1, TNPO1, GOT2, TNFRSF12A, EXOC6B, RSL1D1, MMP10, CFD, SECISBP2, SWAP70, CLIC3, RPL28, POF1B, CAVIN1, MSN, CCN1, CRYM, PTK7, AFP, PPIB, UACA, ATP6V1B2, COMT, WASL, GPRIN1, ANXA2, PCSK1N, MAPK1, LECT2, HPX, H2AX, ASS1, RPL7, KPNA4, BTF3, MPI, RDH13, CAB39, KPNB1, CDH13, CES2, CD59, TUBA1B, DNAJC3, PFDN2, VAPA, NPEPPS, DCTN1, FSTL1, AZGP1, PGM2, DDX19B, ERLIN2, SERPINB1, CRK, HSPB1, CALB2, RPS21, DMKN, PCBP1, CHGA, EIF3F, PSMB6, PRSS27, NSDHL, MAP1B, UBE2V1, FBLN5, TCEA1, DDTL, RBP1, PPIE, MATR3, RPS14, CTSS, RPL29, ARPC2, ACAA1, CRNN, FAF2, NAPA, RTRAF, PFN1, LTBP1, ERP29, YWHAQ, FH, HSPA5, PTMA, SH3BGRL3, OCLN, AKR1A1, FLG, ETFB, MORC4, COL11A1, PEA15, PSMA5, GGCT, STAT1, FARSB, PDIA6, PITPNB, CCN2, HSPA9, STIP1, RALA, RAN, GLRX3, TXN, NUDT9, BAX, HSPB8, RPL35, DDX21, SRSF1, SLC27A4, GLO1, ALDH7A1, SFN, EMD, RAB6A, RNH1, COLGALT1, ACIN1, CAPG, RCN3, HSPA4, PIP4K2C, SARS1, TRIM6, EIF5B, THRAP3, FASN, GAS6, PDE6D, MARK1, RPL9, AAMDC, RPL23, CFL1, HNRNPU, ENO2, NDUFA3, AKR1C2, NME2, LIN7C, ILF3, EIF5A, GCLC, NAA15, AIMP1, HNRNPL, EIF4H, SNX3, FUBP1, UBA3, GFUS, CILP2, ENAH, GOT1, NMT1, PKP3, EFTUD2, DSC2, FLII, S100A14, G6PD, CALML5, RPL18A, PRPF19, KRT1, SOD2, NDUFB11, PTGDS, SCAND3, ACTBL2, SCG5, S100A11, GOLGA3, NOP2, PLOD1, YWHAB, SRSF7, LMNB1, NUTF2, STRAP, AK1, S100A2, RPS26, ZYX, ELOC, EMILIN1, PSMD13, PSIP1, RPL24, SERPINB6, NCK2, SRRM2, LAMC1, MAP4, CTNNB1, SET, UBE2A, PDIA4, PSMC5, EEF1B2, PRDX1, DCTN2, TOMM5, MTA2, FGFBP1, NCBP1, CRYZ, IL36G, CLIP1, LPP, DYNC1LI2, RARS1, COTL1, COL6A2, DPT, SLURP2, PTGES3, ALDH1A2, LMAN2, CDH1, DNAJA1, EHD4, AKR1B1, UCHL1, IL18, CDK11B, CKB, PDCD5, ACSS2, SCG3, ABHD14B, MMP14, SNX18, COL5A2, ISG15, LZTFL1, SPP1, MMRN1, LASP1, PYGL, NAMPT, SSB, ADAR, COL5A1, CBX5, ADRM1, SNX2, DDR1, EIF2B5, RPL18, HSPA4L, SNCB, RCN1, TJP2, VMA21, SEC16A, SOWAHC, RPL11, CPE, TXNRD1, DDX1, GOLPH3, USP15, OLFML3, LIMA1, RNASE4, HSPA1B, DSC3, TXNL1, CDC37, RPL31, YBX3, EIF4A3, EEF1A1, CARS1, IGLL5, UBA1, SART3, PLPBP, DHX9, ERP44, HEXB, HSD17B4, IGF2, PSMA1, HNRNPDL
